Paper: PMC12625619
Gene lists read by software from the paper's tables and supplementary files (Rummagene). Names were converted to human gene symbols, whatever the organism studied; row order is not kept.

Column: 13040_2025_Article_503.nxml-Table_7-1
Genes (9): ABL1 BRCA1 CD19 CD99 CEACAM5 EGFR ERBB2 GFAP TP53

Column: 13040_2025_Article_503.nxml-Table_7-2
Genes (8): BCR BRCA1 BRCA2 CEACAM6 EGFR FLI1 KRAS S100B

Column: 13040_2025_Article_503.nxml-Table_7-3
Genes (9): ALK BRCA2 CD22 ERG MET MMP7 OLIG2 TCF3 TP53

Column: 13040_2025_Article_503.nxml-Table_7-4
Genes (10): CD79A ERBB2 ETV6 EWSR1 FGFR2 IDH1 MMP1 PTEN ROS1 TMPRSS2

Column: 13040_2025_Article_503.nxml-Table_7-5
Genes (10): BRAF CD79B ESR1 KMT2A MMP3 PIK3CA SPDEF TP53 VEGFA WT1

Column: 13040_2025_Article_503.nxml-Table_7-6
Genes (10): AKT1 CD3D EGFR KDR MET MMP9 NKX2-2 NKX3-1 PGR RUNX1

Column: 13040_2025_Article_503.nxml-Table_7-7
Genes (10): AR CBFB CD3E CDKN2A FOXA1 MGMT PAX5 RET TFF3 TP53

Column: 13040_2025_Article_503.nxml-Table_7-8
Genes (10): AR CD4 CDH1 CDKN2A ERBB2 FLT3 GATA3 PAX3 RB1 TFF1

Column: 13040_2025_Article_503.nxml-Table_7-9
Genes (9): CD8A FOXA1 GATA2 KRAS MSX1 NPM1 PIK3CA PTEN TFF2

Column: 13040_2025_Article_503.nxml-Table_7-10
Genes (9): BCL2 BRAF CD8B CEBPA GATA3 MYCN NF1 PTEN S100A4

Column: 13040_2025_Article_503.nxml-Table_7-11
Genes (10): ERBB2 FOXA2 KIT KRAS NCAM1 NF2 NTRK1 PTEN S100A6 TP53

Column: 13040_2025_Article_503.nxml-Table_7-12
Genes (10): BRAF CDH1 CDKN2A ESR1 KRAS NRAS NTRK2 PIK3CA PTPRC S100A8

Column: 13040_2025_Article_503.nxml-Table_7-13
Genes (10): BRAF CD33 CDH2 KRAS MAP3K1 NRAS NTRK3 PGR RB1 S100A9

Column: 13040_2025_Article_503.nxml-Table_7-14
Genes (8): AKT1 AR CD34 CXCL1 IGF2 NF1 PIK3CA TP53

Column: 13040_2025_Article_503.nxml-Table_7-15
Genes (9): AKT1 CDH1 CXCL2 ERBB2 GATA3 IGF1R KIT STK11 WT1

Column: 13040_2025_Article_503.nxml-Table_7-16
Genes (10): ANPEP CDH2 CDKN2A CXCL3 ERBB3 FOXA1 IGFBP3 KEAP1 MAPK1 MMP2

Column: 13040_2025_Article_503.nxml-Table_7-17
Genes (8): CXCL5 FUT4 IGFBP5 MAPK3 MMP2 MMP9 NFE2L2 PTEN

Column: 13040_2025_Article_503.nxml-Table_7-18
Genes (7): CXCL8 ERBB2 IGFBP6 MMP9 MYC TSC1 VEGFA

Column: 13040_2025_Article_503.nxml-Table_7-19
Genes (9): BCL2 CXCL10 ERBB3 IGFBP2 KDR MMP2 S100A4 TSC2 VEGFA

Column: 13040_2025_Article_503.nxml-Table_7-20
Genes (9): BCL6 CD14 CXCL11 ERBB4 IGFBP4 KDR MMP9 MTOR S100A6
